Paper: PMC8939134
Gene lists read by software from the paper's tables and supplementary files (Rummagene). Names were converted to human gene symbols, whatever the organism studied; row order is not kept.

Column: 12014_2022_Article_9345.nxml--ProteinName
Caption: differences between cases and controls with adjusted p-values < 0.05 (Additional file 1: Table S**2**)  List of biomarkers identified from Boruta package with their log2-scaled mean expression in cases, controls, log2 fold change, mean permutation importance (meanImp); and with Odds Ratios (ORs), 95% Confidence Interval (CI), p-values and AUCs from single-marker LR models adjusted for age, sex, BMI, and age*BMIADIPOQC7QSOX1IGFALSPZPGPLD1FBLN1AZGP1SERPINF1GSNCPOLFM1APCSAPOHVCAM1LYZFCN3PRDX6SERPIND1CSF1RLUMITIH3P4HBAPODTTRRPS4XCRPB2MG6PDSERPINA10HPXSERPINA4CD163APOMFLT1SCINTHBS2FLNBLRG1APOL1BCHEASLALPLAPOC1ACTN4PON1PRDX2ITIH1KLKB1XPO1CWC27APOC3GLIPR2ITIH2SCP2IGFBP3
Genes (56): ITIH1, PON1, GPLD1, XPO1, IGFALS, P4HB, KLKB1, FBLN1, APOM, CRP, FLNB, ACTN4, APOC1, IGFBP3, ADIPOQ, ITIH2, FLT1, SERPINA4, CWC27, APCS, RPS4X, SERPINA10, SCIN, LYZ, PZP, APOH, GSN, HPX, TTR, SERPIND1, LRG1, BCHE, PRDX6, QSOX1, AZGP1, ITIH3, ASL, APOC3, C7, ALPL, LUM, SCP2, OLFM1, THBS2, APOD, CD163, CSF1R, GLIPR2, CP, APOL1, FCN3, PRDX2, G6PD, SERPINF1, VCAM1, B2M
